Gene lists read by software from the paper's tables and supplementary files (Rummagene). Names were converted to human gene symbols, whatever the organism studied; row order is not kept.

Genes (202): AACS ABCG1 ADAMTS1 AGAP1 AGAP4 AHNAK AJAP1 AK2 AKAP7 AKR1C3 ANKLE1 ANP32B ARHGEF5 ARL17A ARL4C ARVCF ASTN1 ASTN2 ASXL1 AUTS2 BAG2 BCHE C14orf132 C6orf141 CALCB CCDC157 CCDC74A CCPG1 CCZ1 CCZ1B CDH4 CDH9 CHMP4C CLIP2 CLIP3 CPS1 CRTC3 CSRP1 CTNND2 CYP2B6 DISP3 DNAJC15 DPYSL5 DSEL EFHD2 EFNA2 EFR3A EFR3B EML1 EOGT EPHB2 EPHB6 EVL F8A1 FAM43A FBN2 FEZ1 FEZF1 FGF13 FHL1 FIGNL2 FOXB1 FOXI3 FXYD6 FZD2 GABRP GAS1 GATD1 GCNT1 GDPD2 GGH GNAS GNAZ GPNMB GSTO2 GTF2H2 HCFC1 HMSD HNMT INHBE ITGB1 KIAA1217 KLKB1 KRT7 LEF1 LPL MAGEA2 MAGEA4 MANEAL MAP2 MAPK4 MFHAS1 MMP17 MSI1 MT1E MT1G MT1H MT1X MVB12B MX2 MYBPC2 MYH14 NAP1L5 NAV2 NCOR2 NEBL NECAB2 NEK9 NOMO1 NOMO2 NOVA2 NPFFR2 NPIPA1 NPIPA5 NPIPB3 NPIPB5 NPTX2 NRK NTS NUDT19 OTX2 OXSM PABPC4L PDE8A PHC2 PKIB PKNOX2 PLA2G4C PLEKHA6 PNMA6A POLR2J POLR2J3 POM121 POM121C PPIC PPP1R1A PRICKLE1 PTGR3 PTPRF PTPRZ1 RAMAC RASA4 RASEF RBFOX3 RET RGMA RGS2 RGS5 RNF24 RPAP1 RTN4R SALL3 SCAF4 SDC3 SDK1 SDK2 SEMA5B SEMA6D SERPINB4 SHISAL1 SIAH2 SLC27A1 SLC35G2 SLC66A2 SLC6A15 SNTG2 SPIN2A SPP1 SPR STK32B SYNGR3 SYT4 SYTL2 TCL1A TESC TFPI2 THOC3 TMEM106C TMEM62 TMSB4Y TNFRSF11A TRIM61 TRIOBP TSC22D3 TSPAN18 TXNIP TXNRD2 UBE2T UPK3BL1 VIPR2 VLDLR VPS37B WNK2 ZFP3 ZNF208 ZNF215 ZNF257 ZNF280D ZNF558 ZNF572 ZNF585B ZNF726
Column: 13229_2020_355_MOESM18_ESM.xlsx-Supplemental_Table_5-iPSC_ASTN2-_-

Genes (152): ABCA1 ABCG1 ACADSB ACOXL AHNAK AHSA1 AK5 ALKBH3 APOBEC3B ASTN1 ATF3 ATOSA ATP1A2 AURKC BIK BOC CACNB3 CADPS CALN1 CAMKK2 CAPN3 CDC42EP4 CDH9 CHAC1 CIDEB CLK3 CNKSR3 CNTNAP2 COMMD7 CRB2 CRIP1 CRTC3 CSRP1 CSTF3 CTSF CYP1B1 DCLRE1C DERL3 DHX32 DLL1 DPYSL5 DSP DUSP8 EMILIN2 EPHA4 EPHB2 EPOP ERC2 FBN2 FIGNL2 FKBP4 FLVCR2 FST GALNT3 GAS1 GCNT1 GGH GPHN HERC4 HMOX1 HS3ST3B1 HSPA1A HSPA1B HSPA8 ICAM1 IFI16 IGFBP3 ITGB8 JAKMIP2 KCNAB1 KHDC4 KLHL14 LCAT LEF1 LHX4 LMAN2L LPIN2 MANF MAPK4 MBNL3 MCC MCHR1 MSI1 MT1F MT1G MT1H MT1X MX2 NAALAD2 NR3C1 NRCAM NRK NRP2 NRXN1 PALLD PCDHA1 PER3 PHC2 PIK3CD PIWIL2 PKDCC PKNOX2 PLAC8L1 PPP1R1B PREX1 PRSS35 PRTG RAB3A RGS5 RHOBTB3 RHOH RHOU RIMS2 S1PR1 SCAF8 SDC4 SDF2L1 SEMA5B SESN2 SFRP1 SFT2D3 SLC15A3 SLC16A10 SLC29A2 SLC7A3 SLCO4A1 SPINK5 SPP1 SSTR2 ST6GALNAC3 STEAP1 STEAP1B STMN2 SYTL2 TLL2 TMEM106C TMSB4Y TNFRSF11A TNNT2 TRHDE TXNIP USP2 USP3 VAT1L VSNL1 WNT5A ZNF208 ZNF257 ZNF425 ZNF717 ZNF737 ZNF85
Column: 13229_2020_355_MOESM18_ESM.xlsx-Supplemental_Table_5-iPSC_DLGAP2-_-

Genes (461): ABCA1 ABHD11 ACADSB ACOT1 ACOXL ADA ADCY6 ADCYAP1R1 ADGRA2 ADSS1 AFF2 AGAP4 AGO4 AHNAK AJAP1 AK2 AK5 AKNA ALKBH1 ALKBH3 AMOT AMT ANGPT1 ANO1 AOC2 APOBEC3B APOBEC3D APOBEC3F APOL2 ARHGAP45 ARHGEF25 ARSJ ASS1 ASTN1 ATF3 ATG3 ATP1A2 ATP5MC1 ATP8B3 B3GNT2 B3GNT7 B3GNT9 B4GALNT3 BOC BTG2 BTN3A1 C1QTNF6 C1orf226 CA11 CACNB3 CADM3 CALN1 CAMK2N1 CAPN2 CCBE1 CCDC17 CCM2L CCZ1 CCZ1B CD82 CDC42EP4 CDH1 CDH4 CDH9 CDX4 CELSR1 CFAP91 CFTR CHAC1 CHD3 CHD7 CHGA CLCN4 CLDN1 CLDN3 CLK1 CLK3 CLK4 CMKLR2 CNKSR3 CNTNAP1 CNTNAP2 COL4A5 COL4A6 CORO1A CPE CPXM1 CRB2 CRTC3 CRYAA CRYBB1 CRYGD CSF1 CSNK2A3 CSRP1 CSTF3 CTAG2 CTNNA2 CTNND2 CTRL CYB561D1 CYP1B1 DCLK1 DCLRE1C DDIT3 DDIT4 DENND2A DHX32 DIAPH2 DNAAF9 DNAJC15 DNM3 DPP10 DPPA2 DPYSL4 DPYSL5 DSP EBNA1BP2 ECHDC1 EDEM1 EEPD1 EFNA4 EFR3B EGLN2 EMILIN2 EPHA4 EPHB2 EPOP ERV3-1 ETS1 F8A1 FABP5 FAM156A FAM184A FAM24B FAS FBN2 FBP1 FBXO25 FEZ1 FEZF1 FIGNL2 FLVCR2 FN3K FOXO4 FRMD4A FSTL1 FTSJ3 FUT8 GABRG2 GALNT3 GAS1 GAS6 GAS7 GCNT1 GDPD2 GOLGA8A GPR153 GRIK2 GSTO2 GTF2H2 GTF2H2C_2 H2AC6 H2BC11 H3C4 H3C8 HCN4 HHIPL1 HIP1R HSPA8 HSPB8 ICAM1 IER3 IFI16 IFIT5 IFT140 IGDCC4 IGFBP3 IGFBPL1 IGSF3 IL18 IL4R ING1 INPP5D IQSEC2 IRS1 ITGB5 ITGB8 ITM2A ITPR2 ITPRIP JAKMIP2 KCNS1 KDM6B KHDC4 KLF11 KLHL14 KLHL4 KNDC1 KRT7 LAMP5 LCP1 LEF1 LGALS3BP LINGO2 LPIN2 LRRC3B LRRC4B LYNX1 MAGEA4 MAP3K12 MAP3K14 MAPK10 MAPK4 MARCKS MAT1A MCC MCHR1 MFAP3L MLXIPL MMP17 MMP9 MOB3C MOCOS MPV17L2 MPZ MRPL32 MRPS24 MRS2 MSC MSI1 MT1F MT1X MTCL1 MXRA7 MYH14 MYH2 NAT2 NBPF15 NDUFA7 NDUFB4 NDUFB7 NEK9 NFATC4 NFE2L3 NFKB2 NFKBID NGEF NIN NINL NIPA1 NOMO1 NOMO2 NOMO3 NOS1AP NPIPA1 NPIPA5 NPIPB5 NPIPB9 NPR1 NPTX2 NPY NRK NRN1L NRP2 NSD2 NTM NUDT19 NXPH2 OLFM1 OLFML2A OTX2 P3H2 PAAF1 PABPC3 PALLD PARD3B PARP12 PARP14 PBX2 PBXIP1 PCDH11X PCDHB13 PCDHGB4 PCDHGB7 PCED1A PDE4A PDE8A PHB1 PHC2 PHLDA1 PIK3CD PKDCC PKNOX2 PLA2G4C PLA2G6 PLCL2 PLEKHB1 PLIN2 PLPP2 PNMA3 PNMA6A PPP1R1A PPP1R1B PPP1R3C PPP1R9B PPP4R4 PREX1 PRKX PRPF40B PRR13 PRTG PRXL2A PXYLP1 RAB3A RAB3C RABL2A RASA4 RASGRF2 RBM46 RET RGS5 RHBDL3 RHOBTB3 RHOH RIIAD1 RIMKLB RIMS2 RIMS3 RND1 ROBO1 RSRP1 RUFY3 RYR2 SAMD14 SAPCD2 SCN5A SCUBE3 SDC4 SDK1 SDK2 SEMA5B SERPINB4 SESN2 SFRP1 SFT2D3 SGSM2 SHISA3 SHISA9 SIMC1 SIRPA SKIDA1 SLC13A4 SLC16A10 SLC16A12 SLC24A3 SLC25A19 SLC25A44 SLC35D2 SLC35E2B SLC39A11 SLC7A3 SLC8A2 SLCO4A1 SLFN13 SLTM SMAD7 SOAT1 SORCS1 SP8 SPATA18 SPIN2A SPIN2B SPP1 SRR SRRM3 SSBP2 SSTR2 ST3GAL6 STAC STK32B STMN2 STXBP6 SUFU SULT1C4 SULT4A1 SUSD2 SVIL SYT4 SYT7 SYTL2 TBL1Y TCHP TFPI2 TGFB1I1 TIPE1 TLE2 TLL2 TMEM106C TMEM45A TMSB4Y TNFAIP3 TNFAIP6 TNFRSF10B TNFRSF10C TP53INP1 TPCN1 TRAF5 TRHDE TRIB2 TRIM6 TRIM61 TSGA10IP TSPAN11 TSPAN15 TSPAN18 TSPOAP1 TSPYL5 TTC3 TTC39C TXNIP ULBP1 UPK3B USP2 USP3 USP53 VANGL1 VASH1 VAT1L VENTX VGF VPS16 VSNL1 WASF3 WDTC1 WFIKKN1 WIF1 WIPF1 WIPF3 XKR5 ZBTB10 ZKSCAN1 ZKSCAN7 ZNF117 ZNF132 ZNF174 ZNF185 ZNF385A ZNF506 ZNF516 ZNF518B ZNF521 ZNF585B ZNF611 ZNF649 ZNF658 ZNF726 ZNF736 ZNF860 ZSWIM6 ZSWIM9
Column: 13229_2020_355_MOESM18_ESM.xlsx-Supplemental_Table_5-iPSC_TENM1-_y

Genes (80): ABCA1 ACADSB AHNAK AK5 ANOS1 ATOSA C1S CDH9 CRB2 CSRP1 CSTF3 CTSF CYP1B1 DCLK1 DDX25 DPYSL5 EPHA4 EPHB2 FIGNL2 FST GAS1 GAS7 GCNT1 HMOX1 HS3ST3B1 HSPA1A HSPA8 ITGB8 JAKMIP2 KHDC4 KLHL14 LEF1 LRAT MDGA2 MT1F MT1G MT1H MT1X MT2A NAALAD2 NSMCE1 PGPEP1 PHC2 PIK3CD PIWIL2 PKDCC PPP1R1B PPP1R3B PREX1 QNG1 RAB40B RAD51C RASA4 RHBDL3 RIGI RIMS2 RTP1 S1PR1 SAPCD2 SCGB3A2 SELENOP SESN2 SHISA3 SLC16A10 SP140L SPINK5 SPP1 SSTR2 SYNE4 TBC1D15 TMSB4Y TP53INP1 ZNF257 ZNF283 ZNF43 ZNF483 ZNF578 ZNF667 ZNF829 ZNF850
Column: 13229_2020_355_MOESM18_ESM.xlsx-Supplemental_Table_5-iPSC_ANOS1-_y

Genes (1203): AASS ABCB4 ABCC6 ABCC9 ABCG8 ABHD8 ACACB ACADVL ACCS ACP6 ACRV1 ADAM12 ADAMTS7 ADCY2 ADCY5 ADCYAP1 ADCYAP1R1 ADGRB2 ADGRE2 ADI1 ADRA1B AGAP2 AGBL4 AGMO AGTR1 AIFM2 AK4 AK5 AKR1E2 ALDH1A1 ALDH7A1 ALDOA ALDOC ALG10B ALKAL2 AMIGO2 AMOT ANKH ANKRD30B ANKRD62 ANKRD65 ANO1 ANO7 ANXA1 ANXA3 ARHGAP15 ARHGAP18 ARHGAP20 ARHGAP23 ARHGAP25 ARHGAP26 ARHGAP28 ARHGAP33 ARHGAP36 ARHGAP45 ARHGEF15 ARHGEF6 ARHGEF9 ARL4C ASF1A ASIC1 ASIC2 ASIC4 ASPNAT ATF5 ATF7IP ATP10B ATP13A2 ATP1B2 ATP2B2 ATP8B3 ATRX AURKC B3GALT5 B3GAT1 B3GAT2 B3GNT4 BAG3 BAMBI BBS9 BCHE BEND4 BHLHE22 BHLHE40 BLCAP BMP5 BMP8B BNC1 BNIP3 BRINP1 BRINP3 BRS3 BST2 BTBD17 BTBD3 BTBD8 BTN2A2 C11orf87 C12orf56 C1QL1 C1QL2 C1QL4 C1QTNF1 C2CD4A C2CD4B C2CD4C C2orf72 C5orf58 C5orf63 C6orf141 C8orf34 CA10 CA3 CABS1 CACHD1 CACNA1I CACNA2D2 CACNA2D3 CACNG3 CACNG4 CACNG5 CACNG8 CADPS2 CALB2 CALCB CALHM5 CALM1 CALN1 CAMK1 CAMK2A CAMK2B CAMK2N2 CAPN2 CAPN6 CARD11 CASKIN1 CASP6 CAVIN1 CBFA2T3 CBLN1 CBLN4 CCAR1 CCDC152 CCDC184 CCDC8 CCDC80 CCNA1 CCNL2 CCNO CCSER1 CD163L1 CD300A CD40 CD44 CD46 CD74 CDC20B CDH12 CDH13 CDH20 CDH22 CDH4 CDH8 CDIN1 CDK15 CDK5R1 CDKN2B CDKN2D CEBPZOS CELF4 CEP15 CFAP20DC CFAP300 CFAP47 CFAP77 CFAP90 CFAP96 CFHR3 CHAT CHCHD2 CHD5 CHGA CHL1 CHRNA4 CHST1 CHSY3 CILP2 CIMIP2A CITED2 CLDN6 CLEC1A CLEC4G CLIC6 CLK1 CLPB CLSTN3 CLVS1 CLVS2 CNIH2 CNTN2 COL14A1 COL4A6 COMT CORO1A COXFA4L2 CPNE4 CPNE5 CPNE7 CPNE8 CPS1 CRABP1 CREB3L3 CREG2 CRHBP CRIP2 CSAG3 CSDC2 CSMD3 CSNK2A3 CSPG5 CTXND1 CXCL14 CXCR4 CXXC4 CYB5R2 CYP26B1 CYP2S1 CYP3A5 CYRIA CYSLTR2 CYYR1 DAB1 DACT1 DAGLA DBX2 DCAF13 DCTPP1 DDB2 DDIT4 DDIT4L DDX21 DDX60L DECR1 DGKB DGKG DIRAS1 DKK2 DKK3 DLG4 DLK1 DMBX1 DMRTA1 DNAJC12 DNAJC15 DNER DOC2B DOCK5 DOCK8 DPP6 DPPA4 DPYD DRC11 DRG2 DSCAM DSP DTX1 DTX4 DUSP26 DUSP8 ECM2 EDA2R EEF1A2 EFNA2 EFNA3 EFR3B EGF EGLN3 ELFN2 ELK4 ELMO1 ELMOD1 ELOVL6 EMILIN2 EML2 EML3 EMX2 EN2 ENO1 ENPEP ENPP2 ENTPD1 EOMES EPHA8 EPHB6 ETFB ETS2 ETV1 ETV5 ETV7 EVA1A EVA1C EVI5L EVX1 EVX2 FAIM2 FAM110C FAM131B FAM171A2 FAM234B FAM3D FAM50B FAM81B FASN FBN2 FBXL19 FBXO4 FDPS FEZF1 FEZF2 FGD1 FGD5 FGF10 FGF11 FGF14 FGF17 FGF19 FGF8 FIBCD1 FILIP1 FKBP10 FKBP1B FLI1 FLRT2 FLT3LG FMN1 FMN2 FN3K FOXB1 FOXC1 FOXD3 FOXE1 FOXF2 FRAS1 FREM2 FREM3 FRMD6 FRMD7 FRZB FSD1 FSTL5 FUOM FUT2 FXYD7 FZD5 FZD6 GABBR2 GABRA1 GABRA2 GABRA3 GABRA5 GABRB1 GABRB2 GABRG1 GABRG2 GABRR1 GAL GALNT6 GALNTL6 GALR2 GARIN5A GBX1 GCFC2 GCNT4 GDF15 GJA1 GLB1L3 GLDN GLIS3 GLRA2 GNE GNG11 GNG12 GNG13 GNG4 GNGT1 GOLGA8A GOLGA8B GOLGA8M GP6 GPC2 GPC3 GPI GPNMB GPR12 GPR139 GPR141 GPR153 GPR160 GPR17 GPR26 GPR39 GPRIN1 GREM2 GRHL3 GRIA1 GRIA3 GRIA4 GRID2 GRIN2A GRIN2B GRIN2D GRIN3A GRIN3B GRK1 GRM2 GRM4 GRM5 GRM7 GRM8 GRPEL2 GRTP1 GSC GSTM4 GSTP1 GUCY1A1 GUCY1A2 GUCY1B1 H1-0 H1-4 H4C2 HABP4 HAPLN1 HBP1 HCN2 HCN4 HCRT HCRTR2 HDAC7 HDC HES3 HGSNAT HHAT HMX1 HMX2 HMX3 HOPX HORMAD1 HOXA1 HOXA7 HOXB2 HOXD4 HOXD8 HOXD9 HPCA HPCAL1 HPCAL4 HPSE HS3ST2 HS3ST5 HS6ST3 HSD17B12 HSD17B2 HTR1B HTR1E HTR3A HTR3B HTR6 HTR7 ICA1 ICOSLG IDE IDUA IER3 IER5L IGF2R IGLON5 IGSF21 IGSF3 IGSF8 IHO1 IL13RA1 IL17RA IL1RAP IL1RAPL1 IL34 IL7R INHBB INMT INPP4B INSRR INSYN2B IQGAP1 IQSEC2 IRS1 IRS2 IRS4 IRX3 IRX6 ISL2 ISLR2 ITGA2 ITIH4 ITPRIPL2 JADE1 JAKMIP1 JCAD JDP2 JPH2 JPH3 KANK3 KCNA1 KCNA4 KCNAB1 KCNAB3 KCNC1 KCNC2 KCNC3 KCNC4 KCND2 KCND3 KCNH4 KCNMA1 KCNQ3 KCNS1 KCNS2 KCTD19 KCTD2 KCTD21 KDR KHDC1 KIF21B KISS1R KLB KLHDC8A KLHL1 KLHL13 KLHL32 KLK10 KLK2 KRT18 KRT8 L1TD1 LACC1 LAMA2 LAMC1 LATS2 LCN9 LDHA LDHD LDOC1 LEF1 LEFTY2 LGALS3 LGALS3BP LGI1 LGI4 LHFPL3 LHFPL4 LHX1 LHX2 LHX5 LHX6 LINGO3 LMO3 LMOD2 LMTK1 LMTK3 LPCAT1 LRAT LRATD1 LRFN1 LRRC3B LRRC4B LRRC4C LRRC69 LRRN3 LRRTM1 LSM11 LSR LTK LUZP2 LYNX1 LYPD1 MAB21L2 MAB21L3 MADCAM1 MAFA MAGEA3 MAGEA4 MAGEA6 MAGEE2 MAGEL2 MAL2 MALRD1 MAMDC2 MAN2A1 MAP1LC3A MAP3K10 MAP3K5 MARK4 MAST3 MATK MB MBIP MBNL2 MC4R MCAM MCHR1 MCIDAS MCUB MDK MDM2 MEF2C MEIS2 MEST MET METRNL METTL24 MFAP5 MGAT5 MLLT3 MLN MMAB MME MMP9 MMRN1 MNX1 MOXD1 MPP2 MPP3 MPPED1 MSANTD1 MSR1 MSTN MSX1 MT1F MTCH1 MTMR11 MUC4 MYL9 MYO15B MYO1H MYOF MYRIP MYT1L N4BP3 NALCN NALF2 NAP1L5 NAT2 NBPF9 NCALD NCAN NCDN NCS1 NDN NECAB2 NEK9 NELL1 NETO1 NEURL1 NEUROD4 NFAM1 NGB NGEF NGF NHLRC1 NKAPL NKTR NKX1-2 NKX2-1 NKX2-3 NKX2-4 NKX6-2 NLGN2 NLRP11 NLRP12 NME8 NMI NNAT NOVA2 NPAS1 NPNT NPTX1 NPTXR NPY NPY1R NR0B1 NR4A2 NR4A3 NRN1 NSG2 NSMF NTM NTRK3 NUDT13 NUP210L NUP62CL NXPH3 NXPH4 NYAP1 OLFM1 OLFM2 ONECUT3 OPCML OPRK1 OPRM1 OR10G7 OR2T4 OR3A1 OR3A2 OR51E2 OR6K3 ORAI2 OTOF OTOGL OTX2 PABPC1L PABPC1L2B PABPC3 PABPC4L PADI1 PAK3 PALM PAPOLB PAPPA PAPPA2 PATE2 PAX1 PAX2 PAX3 PAX7 PAXBP1 PCDH19 PCDH8 PCDH9 PCDHA13 PCDHA2 PCDHA4 PCDHA5 PCDHA6 PCDHAC2 PCDHB10 PCDHB11 PCDHB12 PCDHB13 PCDHB3 PCDHB4 PCDHB7 PCDHB8 PCDHGA1 PCDHGA10 PCDHGA12 PCDHGA2 PCDHGA5 PCDHGA6 PCDHGA7 PCDHGB1 PCDHGB5 PCDHGC3 PCDHGC4 PCP4 PCP4L1 PCSK1 PDE11A PDE1B PDE4A PDGFD PDK1 PDLIM1 PDZD4 PEG3 PEX5 PFKFB3 PFKFB4 PFKP PGAM1 PGBD5 PGK1 PGRMC1 PHOX2A PHOX2B PHYHIP PID1 PIK3AP1 PIP5KL1 PITPNM3 PITX2 PIWIL2 PKP1 PLAGL1 PLAUR PLCB1 PLCXD2 PLEKHG4 PLK2 PLPP2 PLPP4 PLPPR2 PLPPR3 PLPPR4 PLPPR5 PLS3 PLXDC1 PLXDC2 PLXNA2 PMAIP1 PNCK PNPLA6 PNPO PON2 POSTN POTEH POTEM POU4F2 PPEF1 PPFIA2 PPFIA3 PPFIA4 PPFIBP2 PPP1R14C PPP1R9B PRDM1 PRDM12 PRDM8 PRDX6 PRELID3B PRKAR1B PRKCB PRLR PRND PROCR PROKR2 PROX2 PRSS54 PSME4 PTCHD4 PTGER3 PTGR1 PTN PTPN5 PTPRB PTPRG PTPRH PTPRO PTPRQ PTPRT PTPRU PYGL QPRT QRFPR RAB11B RAB15 RAB37 RAB3A RAC3 RALYL RAP1GAP2 RAPGEF5 RASA3 RASD2 RASEF RASGEF1A RASGRP1 RASSF10 RASSF6 RASSF7 RAX RBFOX3 RBM25 RBM43 RCAN1 RCAN3 RD3 RDH10 RDH13 REG1A RERG REST RFPL4A RFPL4AL1 RGMA RGS5 RGS9 RHBDF2 RHBDL3 RHOH RIT2 RND2 RNF128 RNF133 RNF152 RNF187 RNF43 ROR1 RPL39L RPS27L RSPO1 RTBDN RTKN RTL5 RUBCNL RUNDC3B RUNX2 S100A11 SAT1 SATB2 SBK1 SCART1 SCG5 SCN5A SCPEP1 SDC3 SDC4 SEC14L6 SELENOP SELENOW SEMA3F SEMA5A SEMA6B SEMA6D SEMA7A SERPINI1 SERTM1 SEZ6 SEZ6L SGCD SGK1 SGPL1 SGSM1 SH2D3A SH3BP5 SHANK1 SHANK3 SHC2 SHF SHFL SHH SHISA3 SHISA9 SHISAL1 SHROOM2 SIAH3 SIGIRR SIGLECL1 SIM1 SIX2 SIX3 SIX4 SKOR2 SLC12A5 SLC12A7 SLC13A3 SLC16A3 SLC17A6 SLC18A1 SLC1A1 SLC1A2 SLC22A31 SLC25A4 SLC2A13 SLC2A3 SLC2A4 SLC30A3 SLC30A8 SLC44A5 SLC4A10 SLC4A11 SLC4A2 SLC5A12 SLC5A7 SLC6A11 SLC6A2 SLC6A7 SLC7A14 SLC8A1 SLC8A2 SLC8A3 SLCO1A2 SLCO1B1 SLCO5A1 SLCO6A1 SLFN11 SLFN12 SLFN13 SLIT1 SLIT3 SLITRK3 SMPD3 SMTNL2 SNCA SNCB SNN SNORC SNX21 SOCS2 SOCS4 SORCS3 SOST SOX15 SOX6 SP140L SP5 SPANXN3 SPARCL1 SPART SPATA18 SPINT1 SPNS2 SPOCK2 SPRN SPRYD3 SPTA1 SPTB SPTBN4 SRC SRCIN1 SRD5A1 SSTR1 ST3GAL6 ST6GAL2 ST8SIA4 STARD13 STC1 STC2 STEAP1B STK17A STK32B STK38L STMN4 STUM STX1B STYK1 SUCNR1 SULF2 SULT1C2 SULT1C4 SULT4A1 SUMF2 SV2A SV2C SYCE3 SYK SYN1 SYN3 SYNDIG1 SYNDIG1L SYNGR1 SYNGR3 SYT2 SYT3 SYT5 SYT6 SYT7 TAC1 TACR3 TAFA1 TAGLN TAGLN3 TAL1 TANC1 TBX20 TBX3 TCEAL5 TCEAL6 TCEAL7 TCERG1L TDRD5 TENM2 TERT TFAP2A TFAP2D TG TH THBS1 THBS3 THY1 TJP3 TMBIM4 TMC3 TMCC3 TMEM121 TMEM130 TMEM132B TMEM132C TMEM132D TMEM151A TMEM151B TMEM163 TMEM179 TMEM184A TMEM196 TMEM200A TMEM233 TMEM255B TMEM35A TMEM45A TMEM63B TNFRSF10B TNFRSF10C TNFRSF10D TNR TP53I3 TP53TG3D TP63 TPBG TPI1 TPPP TPRG1 TRDN TRH TRHR TRIB2 TRIM22 TRIM36 TRIM5 TRIM7 TRIM8 TRMT13 TRNP1 TRPC5 TRPM2 TSHZ2 TSPAN5 TSPYL5 TTC12 TTN TUBB2A TUBB2B TUBB4A TUNAR TUSC1 UBE2QL1 UGT2A1 UNC13C UNC5D UTS2 UVRAG VAT1 VCX VEGFA VGF VLDLR VOPP1 VPS37B VSIG1 VSNL1 VSTM2L VSTM4 VSX2 VWA5A VXN WDFY4 WDHD1 WDR72 WNT1 WNT3A WNT8B WSB1 WT1 XCL1 XDH XKR8 YBX3 YIPF1 YJEFN3 ZBTB41 ZBTB46 ZDBF2 ZDHHC22 ZFR2 ZIC1 ZIC4 ZIM2 ZNF100 ZNF117 ZNF208 ZNF22 ZNF254 ZNF257 ZNF283 ZNF429 ZNF43 ZNF506 ZNF518A ZNF555 ZNF558 ZNF560 ZNF57 ZNF585B ZNF608 ZNF649 ZNF676 ZNF681 ZNF714 ZNF726 ZNF728 ZNF730 ZNF738 ZNF77 ZNF804B ZNF860 ZPLD1
Column: 13229_2020_355_MOESM18_ESM.xlsx-Supplemental_Table_5-Neurons_ATRX-_y

Genes (52): ARHGAP18 CALCB CHD8 CPNE8 CSAG3 CSRP1 CTSF FAM50B GADL1 GNGT1 HTR3B ISLR2 MAGEA3 MAGEA4 MAGEA6 MAGEE2 MME NAP1L5 NKAPL NME8 PCDHA13 PCDHA6 PCDHB11 PCDHGA3 PCDHGA6 PCDHGA7 PCDHGB4 PHOX2A PHOX2B PITX2 PRLHR PROX2 RPS17 RUBCNL SERTM1 SLC30A8 SLC5A12 SLCO1A2 SLCO6A1 SP140L SST SV2C SYNDIG1L TG TMEM255B XCL1 ZNF208 ZNF506 ZNF560 ZNF585B ZNF676 ZNF728
Column: 13229_2020_355_MOESM18_ESM.xlsx-Supplemental_Table_5-Neurons_CHD8-

Genes (62): AFF2 AGBL4 AGMO AK2 ALPK2 C5orf63 CATSPERT CAVIN1 CFHR3 COL14A1 COL1A2 COMT DNAJC15 EPAS1 ETS1 FAM50B GSTO1 H4C2 HTR3B IGFBP3 ISLR2 MAGEA3 MAGEA4 MAGEA6 MEP1B MGAT4B NEK9 NME8 NTS OR6K3 PCDHA5 PCDHA6 PCDHGA1 PCDHGA10 PCDHGA6 PHOX2B PIEZO2 POSTN POU4F2 REG1A RPS17 S100A11 SLC5A12 SLCO1A2 SLITRK2 SOX15 SP140L SST TAC1 TAGLN TCERG1L TRIM61 TXNRD2 WDR72 XCL1 ZNF208 ZNF558 ZNF572 ZNF662 ZNF676 ZNF728 ZNF736
Column: 13229_2020_355_MOESM18_ESM.xlsx-Supplemental_Table_5-Neurons_AFF2-_y

Genes (49): BNC1 C5orf58 COL1A2 COL4A6 CSAG3 DMRT3 EGFLAM EMX1 EMX2 ENPEP GNGT1 HTR3B IGF1 LOX MAGEA3 MAGEA4 MAGEA6 MAGEE2 MME NEK9 NEUROD2 NEUROD6 NME8 PCDHA6 PHOX2A PHOX2B PITX2 POSTN POTEI PRLHR PROX2 RASGRP1 REG1A SLC5A12 SLC6A2 SLCO1A2 SP140L SYNDIG1L TG TMEM233 TMEM255B TRIM61 XCL1 ZNF208 ZNF506 ZNF558 ZNF605 ZNF676 ZNF728
Column: 13229_2020_355_MOESM18_ESM.xlsx-Supplemental_Table_5-Neurons_CACNA1C-_-

Genes (60): ARHGAP18 ASIC4 BCL2A1 C5orf63 CALCB CPNE8 CSRP1 CTSF DSCAM EML2 EVX1 FBN2 GADL1 GALNT6 GJA1 GLRA1 GPR139 HDX HTR3A HTR3B LRRC3B MAGEA3 MAGEA4 MAGEA6 MAGEE2 MSX2 MUC19 NAP1L5 NKAPL NSMCE1 OR6K3 PCDHB11 PCDHGA3 PCDHGA6 PCDHGB4 PHOX2A PHOX2B PIEZO2 PIWIL2 POSTN PRTG RFX8 RHOH S100A6 SLC30A8 SLC44A5 SORCS1 SPOCK2 SV2C SYNDIG1L TBXT TG TMEM233 TMEM255B WNT1 WNT3A ZFP3 ZNF558 ZNF560 ZNF676
Column: 13229_2020_355_MOESM18_ESM.xlsx-Supplemental_Table_5-Neurons_KCNQ2-_-

Genes (72): ADCYAP1 ARHGAP18 BCL2A1 BCL2L1 BNC1 C7 CALCB CCN2 CPNE8 CRLF1 CSAG3 EGFLAM ETV3L FBN2 FGF1 GADL1 GALNT6 GPC5 HAPLN1 HM13 HTR3A HTR3B ISLR2 LRRC3B LSR MAGEA6 MAGEE2 MYL1 NAA11 NAP1L5 NKAPL PCDHB11 PCDHGA10 PCDHGA3 PCDHGA7 PCDHGB1 PCDHGB4 PDRG1 PHOX2A PHOX2B PKP1 POTEE PRLHR PROX2 RASSF6 RPS17 RPS4Y1 RUBCNL SLC30A8 SLC6A2 SLIT3 SST STUM SV2C SYNDIG1L SYT11 TBX20 TG THBS1 TLL1 TM9SF4 TMEM233 TMEM255B TNFRSF10D ZFP3 ZNF280D ZNF506 ZNF558 ZNF560 ZNF585B ZNF676 ZNF728
Column: 13229_2020_355_MOESM18_ESM.xlsx-Supplemental_Table_5-Neurons_SCN2A-_-

Genes (80): ABCA13 ARHGAP18 ARHGAP36 ASTN2 CALCB CFHR3 CPNE8 CRHR2 CSAG3 CYP26A1 CYP2S1 DMRT3 DMRTA2 ELFN2 EMX1 EMX2 ENPEP ENTPD3 FAM50B FUT1 GALNT6 GLRA1 GPR139 GRK1 GSTO1 GSTO2 HTR3A HTR3B ID1 KLK6 LRRC38 LSR MAGEA4 MAGEE2 MINDY3 MSX2 MUC3A MX2 NECAB2 NGB NR1I3 OR6K3 PCDHA13 PCDHA6 PCDHGA3 PHOX2A PHOX2B PIEZO2 PKP1 POSTN POTEE POTEI PROX2 RAMAC REG1A RPS17 RUNX2 SLC5A12 SP140L SPINT1 SV2C SYNDIG1L TBX20 TBXT TG TMEM233 TMEM255B TMEM54 TRIM61 TRPV2 WNT3A XCL1 ZFP3 ZNF208 ZNF257 ZNF558 ZNF560 ZNF578 ZNF676 ZNF726
Column: 13229_2020_355_MOESM18_ESM.xlsx-Supplemental_Table_5-Neurons_ASTN2-_-

Genes (43): ARHGAP18 CPNE8 CSRP1 CTSF GALNT6 GNGT1 HTR3A HTR3B LRRC3B MAGEA3 MAGEA4 MAGEA6 MAGEE2 NAP1L5 NKAPL NME8 PCDHA6 PCDHB11 PDRG1 PHOX2A PHOX2B PITX2 POSTN PRLHR PROX2 SLC30A8 SULT1E1 SYNDIG1L TBX20 TCEAL6 TG TM9SF4 TMEM233 TMEM255B ZFP3 ZNF208 ZNF257 ZNF558 ZNF560 ZNF676 ZNF717 ZNF728 ZNF737
Column: 13229_2020_355_MOESM18_ESM.xlsx-Supplemental_Table_5-Neurons_DLGAP2-_-

Genes (562): AASS ABCA13 ABCC9 ACAP2 ACHE ACTA2 ACTL6B ADCYAP1 ADCYAP1R1 ADGRG6 AFF1 AHNAK AJUBA AK2 ALKAL2 ALPL AMER3 ANGPT1 ANKRD30B ANP32E ANXA1 ANXA5 APLP1 AR ARHGAP18 ARHGAP20 ARHGAP36 ARHGDIG ARL4A ARL4C ASCC3 ASIC4 ASPHD1 ASPN ATAD2 ATAD5 ATP13A2 ATP1A3 B3GLCT BARHL1 BASP1 BATF3 BEND4 BRCA2 BRSK1 C2CD4C CACNG2 CACNG3 CACNG8 CADM3 CALB2 CALD1 CALU CAMK2B CAMSAP3 CAVIN1 CBLN4 CCDC18 CCDC184 CCDC69 CCDC80 CCN1 CCN2 CCNG1 CD6 CDC20B CDC42EP5 CDC6 CDCA4 CDH22 CDHR1 CDK6 CELF5 CEMIP2 CENPE CENPU CEP152 CEP170B CHAT CHD1 CHD5 CHEK1 CHGA CHL1 CHMP4C CHRNA4 CIMIP2A CIP2A CKS1B CLSPN CLSTN3 CMKLR1 CMTM6 CMTM7 CNN2 COBLL1 COL11A1 COL12A1 COL14A1 COL1A2 COL24A1 COL2A1 COL3A1 COL4A1 COL4A6 COL5A2 COL8A1 COLEC12 COMT CPEB1 CPED1 CPNE8 CPS1 CPVL CREB3L2 CRISPLD1 CRYM CSAG3 CTAG2 CTDSP2 CTF1 CTIF CTNNAL1 CYP26A1 DAB2 DBF4 DDIT4L DEK DHFR DISP2 DKK3 DMTN DNA2 DNAJC15 DOCK8 DPPA4 DPY19L1 DPYSL2 DRAM1 DSCAM DSCC1 ECT2 EEF1A2 EFNB2 EGR2 EGR3 EMP1 ENPEP ENTPD3 EPHA2 EPHA8 ERBB4 ERBIN ETS1 ETV3L EVA1C EVI5L FAM111B FAM131B FAM221B FAM241B FAP FAT1 FBN2 FBXO44 FER1L6 FGF1 FHOD1 FIBIN FKBP10 FLI1 FLNA FLVCR2 FN1 FOSL1 FOXC1 FREM2 FRRS1 FST FSTL1 GABRG3 GADL1 GAL GALNT6 GAP43 GASK1B GCK GDF15 GEN1 GINS1 GINS2 GJA1 GLDN GLRA1 GLRA2 GMNN GNG11 GNG3 GNGT1 GOLGA7B GPC2 GPC3 GPC5 GPX3 GPX8 GRAMD2B GRHL3 GRIN2A GRIN2D GRIN3A GRM8 GSTO2 GULP1 H2BC9 HAT1 HAUS6 HECW1 HELLS HES1 HGF HLA-B HMGN3 HMMR HS6ST3 HSPG2 HTR3A HTR3B IAPP ID1 IFI16 IFITM1 IFITM2 IFITM3 IGF2BP1 IGFBP5 IL13RA1 INSM2 IPO5 IQGAP1 IRF5 IRS2 ITGA2 ITGA5 ITM2A JAM2 KCNA6 KCNAB1 KCNC3 KCNH2 KCNQ3 KDELR3 KIAA1217 KIF1A KIF20B KIFC2 KNL1 KNTC1 KRTAP5-2 L1CAM LAMC1 LBR LDLRAP1 LEF1 LGALS3BP LHFPL4 LMTK3 LOX LOXL2 LPL LRIG3 LRRC3B LRRN1 LSR LUM MAD2L1 MAGEA3 MAGEA4 MAGEA6 MAGEE2 MAGEL2 MAGT1 MAP3K10 MAP3K20 MAPK8IP2 MAPT MAST1 MAT2B MCM3 MCM4 MCM6 MCM8 MDM2 MECOM MIS18BP1 MME MMP24 MMRN1 MOB1B MOV10 MPZL2 MSX1 MSX2 MVD MXRA5 MYL9 MYLK MYOF MYT1L NAP1L1 NAT2 NBPF9 NCAPG NECTIN3 NEDD9 NEK9 NEMP1 NFATC3 NFIX NGB NGF NIBAN1 NID2 NIN NIPA1 NKX3-2 NKX6-2 NME8 NOS1 NPM1 NPTX1 NPTXR NTM NTS NUAK2 NXPH4 NYAP1 OAF OCSTAMP OLFM2 OPRL1 OPRM1 OR6K3 ORC1 ORC6 P3H2 PAICS PALM PAX2 PCDHA6 PCDHGB4 PCGF5 PCNA PCSK1 PCSK1N PCSK9 PDE5A PDGFRA PDX1 PEAR1 PHF10 PHF6 PHLDB2 PHOX2A PHOX2B PI15 PIP5K1B PITX2 PKHD1L1 PKN2 PLAG1 PLAGL1 PLEKHA4 PLEKHG1 PLPPR2 PLPPR3 PLSCR1 PLXDC2 PMAIP1 PMP22 PNMA3 PNPLA6 PODXL POLE2 PON2 POSTN POTEE POU3F4 POU4F2 PPFIA3 PPP1R3F PRDM1 PRDM8 PRDX6 PREX2 PRKDC PRLHR PROX2 PRRX1 PRSS23 PRSS35 PRTG PSAT1 PTBP1 PTCHD4 PTN PTPN13 PTPN14 PTPRK PTPRN PTPRO PTPRT RASSF6 RBBP8 RBFOX3 RBPMS2 RCAN3 REG1A REST RFC3 RIF1 RNF43 ROCK1 ROR1 RPL39L RPRM RPS27L RSPO1 RUNDC3A RUNX2 RUSC2 RYK S1PR3 SALL4 SAMD11 SAMD14 SCAF11 SCPEP1 SDC2 SEMA3A SERPINH1 SERTM1 SEZ6L SEZ6L2 SFRP4 SFXN2 SHC2 SHROOM3 SIM1 SINHCAF SIX2 SKP2 SLC10A4 SLC1A5 SLC22A17 SLC30A8 SLC5A12 SLC6A2 SLC7A11 SLCO1A2 SLFN12 SMPD3 SNCA SOST SP140L SPARC SPARCL1 SPHK1 SPRYD3 SPTBN2 SRSF2 STIL STK3 STMN4 STX1A STYK1 SULT1E1 SV2C SYN1 SYNDIG1L SYNE2 SYNGR1 SYNGR3 SYP SYPL2 SYT5 TAC1 TAGLN TAGLN3 TANC1 TBX15 TBX20 TBXT TEAD1 TFPI2 TG TGFBR2 TGFBR3 THBS1 THEMIS TICAM1 TLCD3B TLL1 TLX3 TMEM132C TMEM151A TMEM233 TMEM255B TMEM47 TNFAIP8 TNFRSF10B TNFRSF10D TNN TNR TPBG TRABD2B TRIM22 TRIM48 TRIM61 TRPV3 TSGA10IP TSPAN6 TTC9B TTF2 TTN TUBB2A TUBB3 TUBB4A TXNRD2 UACA UGT2A1 ULBP1 UNC13C USP1 UTRN UTS2 VAT1 VAT1L VCAN VGF VGLL3 WDHD1 WEE1 WLS WNT1 WNT3A WNT8B WWC2 XCL1 YBX3 ZACN ZIC1 ZIC2 ZIC4 ZIC5 ZNF506 ZNF560 ZNF676 ZNF69 ZNF728 ZNF736 ZNF90 ZWINT
Column: 13229_2020_355_MOESM18_ESM.xlsx-Supplemental_Table_5-Neurons_TENM1-_y

Genes (28): ANOS1 ATP1B4 BCL2A1 CDC20B COL1A2 CSRP1 CTSF H1-3 HTR3A HTR3B ITM2A MAGEE2 NAP1L5 NKAPL PCDHGA3 PHOX2A PHOX2B QNG1 RASSF6 RPS17 SLC6A2 TBX15 TBX20 WNT3A ZNF257 ZNF283 ZNF662 ZNF676
Column: 13229_2020_355_MOESM18_ESM.xlsx-Supplemental_Table_5-Neurons_ANOS1-_y

Genes (911): AARS1 AASS ABCB7 ABCD1 ABCD4 ACAD9 ACADM ACBD6 ACO2 ACOX1 ACSL4 ACTB ACTG1 ACY1 ADAR ADGRG1 ADK ADNP ADRA2B ADSL AFF2 AFF4 AFG3L2 AGA AGPS AGTR2 AHDC1 AIFM1 AIMP1 AKT3 ALDH18A1 ALDH1A3 ALDH3A2 ALDH4A1 ALDH5A1 ALDH7A1 ALG1 ALG11 ALG12 ALG13 ALG2 ALG3 ALG6 ALG8 ALG9 ALMS1 ALS2 AMPD2 AMT ANKH ANKRD11 AP1S2 AP4B1 AP4E1 AP4M1 AP4S1 APTX AR ARFGEF2 ARG1 ARHGEF6 ARHGEF9 ARID1A ARID1B ARL14EP ARL6 ARSA ARSB ARSL ARX ASAH1 ASCC1 ASCC3 ASCL1 ASH1L ASPA ASPM ASXL1 ASXL3 ATIC ATM ATP13A2 ATP1A3 ATP6AP2 ATP6V1B2 ATP7A ATP8A2 ATR ATRX AUH AUTS2 B3GALNT2 B9D1 BBS1 BBS10 BBS12 BBS2 BBS4 BBS5 BBS7 BBS9 BCAP31 BCKDHA BCKDHB BCL11A BLM BOLA3 BPIFB6 BRAF BRAT1 BRCA1 BRWD3 BTD BUB1B C12orf57 C2CD3 CA2 CA8 CACNA1A CACNA1D CACNA1G CACNA1H CACNB4 CAMTA1 CAPN10 CAPRIN1 CASK CASP2 CBL CBS CC2D1A CC2D2A CCBE1 CCDC22 CCDC8 CCNA2 CCND2 CD96 CDC6 CDH15 CDK5RAP2 CDKL5 CDON CDT1 CEP135 CEP152 CEP290 CEP41 CEP57 CEP63 CEP83 CERT1 CHAMP1 CHD2 CHD7 CHD8 CHMP1A CHRNA2 CHRNA4 CHRNB2 CIC CISD2 CKAP2L CLCN4 CLIC2 CLN3 CLN5 CLN6 CLN8 CLP1 CLPB CNKSR1 CNKSR2 CNTNAP2 COA5 COA8 COASY COG1 COG4 COG5 COG7 COG8 COL4A1 COL4A2 COLEC11 COQ4 COQ5 COQ8A COX10 COX14 COX15 COX6B1 CPAP CPLANE1 CPS1 CRADD CRB2 CRBN CREBBP CRPPA CSNK1G1 CSPP1 CSTB CTC1 CTCF CTDP1 CTNNB1 CTSD CUL4B CUL7 CYB5R3 CYC1 CYP2U1 DAG1 DARS1 DARS2 DBT DCAF17 DCHS1 DCX DDC DDHD1 DDHD2 DDOST DDX11 DDX3X DEAF1 DECR1 DEPDC5 DHCR24 DHCR7 DHFR DHTKD1 DIP2B DKC1 DLD DLG3 DMD DNA2 DNM1 DNMT3A DNMT3B DOCK7 DOCK8 DOLK DPAGT1 DPM1 DPM3 DYM DYNC1H1 DYNC2I1 DYRK1A EBP EEF1A2 EEF1B2 EFTUD2 EHMT1 EIF2AK3 ELAC2 ELOVL4 ELP2 EMC1 EMX2 ENTPD1 EOMES EP300 EPG5 ERCC1 ERCC2 ERCC3 ERCC5 ERCC6 ERCC6L2 ERCC8 ERLIN2 ERMARD ESCO2 ETFA ETFB ETFDH ETHE1 EXOSC3 EZH2 FAH FAM111A FAM20C FAR1 FASN FAT4 FBXL4 FBXO25 FGFR1 FH FIG4 FKRP FKTN FLAD1 FLNA FLVCR1 FLVCR2 FMN2 FMR1 FOLR1 FOXG1 FOXP1 FOXP2 FOXP3 FOXRED1 FREM1 FRMD7 FRRS1L FRY FTCD FTO FTSJ1 FUCA1 GABBR2 GABRA1 GABRB3 GAD1 GALC GALE GALNS GALT GAMT GATAD2B GATM GBA2 GCDH GCH1 GCSH GDI1 GFAP GFM1 GJC2 GLB1 GLDC GLI2 GLI3 GLUL GM2A GMNN GMPPA GNAO1 GNAS GNB1 GNPAT GNPTAB GNPTG GNS GON4L GPSM2 GRIA3 GRIK2 GRIN1 GRIN2A GRIN2B GRM1 GSPT2 GTF2E2 GTF2H5 GTPBP3 GUSB H3-4 H4C2 HACE1 HADH HADHA HCFC1 HCN1 HDAC4 HDAC8 HESX1 HEXA HEXB HGSNAT HIBCH HMGCL HNRNPU HOXA1 HPD HPRT1 HRAS HSD17B10 HSD17B4 HSPD1 HUWE1 HYCC1 HYLS1 IARS2 IDS IDUA IFIH1 IFT172 IGBP1 IGF1 IL1RAPL1 INPP4A INPP5E IQSEC2 IRX5 ITPR1 IVD JAM3 KANK1 KANSL1 KAT6A KAT6B KCNA2 KCNB1 KCNC1 KCNC3 KCNH1 KCNH5 KCNJ10 KCNJ11 KCNJ6 KCNK9 KCNMA1 KCNQ2 KCNT1 KCTD7 KDM5A KDM5C KDM6A KDM6B KIAA0586 KIF11 KIF1A KIF2A KIF4A KIF5C KIF7 KIFBP KIRREL3 KLF8 KMT2A KMT2D KPTN KRAS KRIT1 L1CAM L2HGDH LAMA1 LAMA2 LAMB1 LAMC3 LARGE1 LARP7 LBR LGI1 LIG4 LINS1 LONP1 LRAT LRP2 LRPPRC MAB21L2 MAF MAGEL2 MAGI2 MAGT1 MAN1B1 MAN2B1 MANBA MAOA MAP2K1 MAP2K2 MAPK10 MASP1 MAT1A MBD5 MCCC1 MCCC2 MCOLN1 MCPH1 MECP2 MED12 MED13L MED17 MED23 MEF2C MFSD8 MGAT2 MGP MICU1 MID1 MKKS MKS1 MLC1 MLYCD MMAA MMAB MMACHC MMADHC MMP21 MMUT MOCS1 MOCS2 MOGS MPDU1 MPDZ MPI MPLKIP MRE11 MRPS22 MTF1 MTHFR MTOR MTR MTRFR MTRR MTTP MYCN MYT1L NAA10 NAGA NAGLU NALCN NDE1 NDP NDST1 NDUFA1 NDUFAF2 NDUFS1 NDUFS4 NDUFS7 NDUFS8 NDUFV1 NEDD4L NEU1 NEXMIF NF1 NFIA NFIX NFU1 NGLY1 NIPBL NKX2-1 NLGN3 NLGN4X NPC1 NPC2 NR1I3 NR2F1 NRAS NRXN1 NRXN2 NRXN3 NSD1 NSUN2 NUBPL NUP62 OBSL1 OCRL OFD1 OPHN1 ORC1 ORC4 ORC6 OTC OTX2 P4HB PACS1 PAFAH1B1 PAH PAK3 PARN PARP1 PAX6 PAX8 PC PCBD1 PCCA PCCB PCDH19 PCGF2 PCNT PDCD10 PDE10A PDHA1 PDSS1 PDSS2 PECR PEPD PET100 PEX1 PEX10 PEX12 PEX13 PEX14 PEX16 PEX19 PEX2 PEX26 PEX3 PEX5 PEX6 PEX7 PGAP2 PGAP3 PGK1 PHC1 PHF21A PHF6 PHF8 PHGDH PHIP PHOX2B PIGA PIGG PIGL PIGN PIGO PIGQ PIGT PIGV PIK3R2 PLA2G6 PLCB1 PLK4 PLP1 PMM2 PNKP POGZ POLG POLR3A POLR3B POMGNT1 POMGNT2 POMT1 POMT2 PPP2R1A PPP2R5D PPT1 PQBP1 PREPL PRMT7 PRMT9 PRRT2 PRSS12 PSAP PSAT1 PSPH PTCH1 PTCHD1 PTDSS1 PTEN PTF1A PTS PUF60 PURA PYCR2 QDPR QKI RAB18 RAB23 RAB39B RAB3GAP1 RAB3GAP2 RABL6 RAD21 RAD50 RAD51 RAD51C RAF1 RAI1 RALGDS RANBP2 RAPSN RARB RARS2 RAX RBM10 RBM28 RELN RERE RGS7 RIN2 RMND1 RNASEH2A RNASEH2B RNASEH2C RNASET2 RNF113A RNF168 ROGDI ROR2 RPGRIP1L RPS6KA3 RRAS RTEL1 RTTN RUBCN RXYLT1 RYR3 SACS SAMD9L SAMHD1 SATB2 SC5D SCAPER SCN1A SCN1B SCN2A SCN3A SCN8A SCO1 SCO2 SCRIB SCYL1 SDHA SDHAF1 SETBP1 SETD5 SGSH SHANK1 SHANK2 SHANK3 SHH SIK1 SIL1 SIX3 SKI SLC12A5 SLC12A6 SLC13A5 SLC16A2 SLC17A5 SLC19A3 SLC22A5 SLC25A15 SLC25A19 SLC25A20 SLC25A22 SLC2A1 SLC31A1 SLC35A1 SLC35A2 SLC35C1 SLC39A8 SLC46A1 SLC4A4 SLC52A3 SLC6A1 SLC6A17 SLC6A3 SLC6A5 SLC6A8 SLC9A6 SLC9A9 SLX4 SMARCA2 SMARCA4 SMARCB1 SMARCE1 SMC1A SMC3 SMG9 SMO SMOC1 SMPD1 SMS SNAP29 SNIP1 SNRPB SNX14 SNX3 SOBP SOS1 SOX11 SOX2 SOX3 SOX5 SPG11 SPR SPTAN1 SRCAP SRD5A3 SRGAP3 SRPX2 ST3GAL3 ST3GAL5 STAMBP STAT2 STIL STRA6 STT3A STT3B STX1B STXBP1 SUCLG1 SUMF1 SURF1 SYN1 SYNE1 SYNGAP1 SYP SYT1 SZT2 TACO1 TAF1 TAF2 TANGO2 TAT TBC1D24 TBCE TBCK TBL1XR1 TBR1 TBX1 TCF4 TCN2 TCTN1 TCTN2 TECPR2 TELO2 TERT TGIF1 TH THAP1 THRA TIMM8A TINF2 TK2 TKT TM4SF20 TMCO1 TMEM135 TMEM165 TMEM216 TMEM237 TMEM67 TMEM70 TPP1 TRAIP TRAPPC11 TRAPPC9 TREX1 TRIM32 TRIM37 TRIO TRIP4 TRMT1 TRMT10C TSC1 TSC2 TSEN2 TSEN34 TSEN54 TSHB TSPAN7 TTC19 TTC8 TTI2 TUBA1A TUBA8 TUBB TUBB2A TUBB2B TUBB3 TUBB4A TUBGCP4 TUBGCP6 TUFM TUSC3 TWIST1 UBE2A UBE3A UBE3B UBR1 UBR7 UMPS UNC80 UPF3B UQCRB UQCRQ UROC1 USP9X VIP VLDLR VMA22 VPS13B VRK1 WAC WDPCP WDR45 WDR45B WDR62 WDR73 WNT4 WWOX XRCC4 YAP1 YY1 ZBTB16 ZBTB20 ZBTB40 ZC4H2 ZCCHC8 ZDHHC15 ZDHHC9 ZEB2 ZFYVE26 ZIC2 ZMYM6 ZMYND11 ZNF526 ZNF599 ZNF711 ZNF713
Column: 13229_2020_355_MOESM18_ESM.xlsx-Supplemental_Table_5-DDG2P

Paper: PMC7304190 (part 3 of 4)
